Paper: PMC7412433
Gene lists read by software from the paper's tables and supplementary files (Rummagene). Names were converted to human gene symbols, whatever the organism studied; row order is not kept.

Column: JCMM-24-8491.nxml--Gene_symbol
Caption: were identified in the training group by univariate Cox analysis (Figure 3A), of which SLC10A**2**  The results of stepwise multivariate Cox proportional hazards modelSLC10A2FGF2CCL28NDRG1ESM1UCNUTS2TRDC
Genes (7): CCL28, UCN, FGF2, ESM1, SLC10A2, NDRG1, UTS2

Column: JCMM-24-8491-s004.xlsx-Supplementary_Table_2-Supplementary_Table_2_The_results_of_differentially_expressed_IRGs
Caption: CRC compared to normal tissues, of which 177 were up‐regulated and 299 down‐regulated (Table **S2**)  Table S2  Click here for additional data file
Genes (341): AQP9, IL13RA2, EDNRA, LTBP2, RAET1L, CCL21, KIR2DL4, S100A3, LIFR, LBP, COLEC10, SLC11A1, FGFR4, NMB, KL, FGF18, S100A2, TG, CCL28, FABP2, TNFSF9, PGF, ILK, INHBE, PROCR, PPBP, IL11, IL1RN, XCL2, NPY, IL10, IL1R2, PTK2B, GAST, FGF9, VIPR1, ORM1, VIP, CCL24, GAL, CCL8, ADRM1, ULBP1, MET, IFNG, HSPA2, NPR1, TGFBR3, CD19, CCL11, F2RL1, MMP9, SEMA6D, EDN2, BMP2, TRIM27, KNG1, UTS2, OBP2B, PLXNA3, IL10RA, CALCA, OLR1, TNFRSF11B, BID, RETNLB, APOBEC3A, PGC, NFAT5, F2R, BTK, NOD2, CD22, GUCA2A, CCL3L1, ID1, CD1A, MASP1, MTNR1A, MIF, TAFA5, LGR5, CSF2RB, PLCG2, SEMA6A, BMP7, AZGP1, RAET1E, MMP12, CCL5, CX3CR1, SSTR5, KITLG, NDRG1, PNOC, BMP3, GHR, FGF2, NR3C2, SLC22A17, CDK4, SEMA3D, BMP5, TLR3, IGL, CCL23, TPM2, ACVR1C, NRG1, FCGR3A, ACVRL1, S100A7, TUBB3, TNFSF10, IL1A, CMA1, CCR7, RAET1G, CXCL5, CXCL16, THRB, RAC3, STC2, NR1H4, CSF2, MUC5AC, CSRP1, CST4, CRABP2, SPINK5, NR5A2, NGF, CCL19, REG1A, ULBP3, RSAD2, SYTL1, VEGFA, DEFA6, CTSG, RNASEL, CSF1R, CRIPTO, OSM, TNFRSF10C, TNFSF11, NOX4, PYY, NR0B2, CD1B, CXCL12, MC1R, TNFSF4, ANGPTL7, A2M, CYSLTR1, IL6R, LGR4, R3HDML, GRP, IL20RA, S100A5, OGN, ZC3HAV1L, ANGPTL1, NCR3, RBP4, PF4, MARCO, AREG, CCR8, FGF7, GPR17, TNFRSF10B, FGF10, GZMB, UCN3, AHNAK, CD209, IL17B, PAEP, CD79A, XCR1, SST, AGT, TNFRSF17, EDNRB, CNTFR, PTX3, EDN3, OXTR, PENK, CXCL11, PRKCB, CD1D, PTGER4, HSPA6, TNFRSF10A, ADIPOQ, ESM1, PTN, FGF19, PDGFD, PI15, CCL15, TNFSF12, ORM2, CSF3, INHBA, CHGB, LTB4R, BMP6, CMTM8, SECTM1, FAS, SLC10A2, TNFRSF13C, CCL13, TNFRSF9, DKK1, S100B, EREG, SEMA3G, NGFR, PLCG1, PTGDS, INSL5, EBI3, FABP4, TFR2, RETN, FGA, WNT5A, CMTM7, CHP2, CCL26, IL16, CR2, ADRB1, S100A11, ROBO2, NR3C1, IL36R, FGFR2, BIRC5, IL1B, PTH1R, CHGA, CXCL1, CXCL2, SSTR1, NDP, BMP4, TEK, CD48, VGF, ULBP2, CCL14, LMBR1, LGR6, SLIT2, CD70, NODAL, GREM2, FGFRL1, LCN12, AMELX, SAA1, AEN, APLN, MUC4, HSP90AB1, CXCL6, FAM3D, IFITM1, OASL, CD79B, PDF, LEAP2, PTGDR, IL17A, AGTR1, IL17C, PLXNA1, LCN2, PLAU, CD1C, CTLA4, IL1RAP, PSMD14, PLXNA2, SAA2, PIK3CG, TNFSF15, UCN, INPP5D, GDF15, GDNF, CTSS, CCR10, SPP1, CXCL3, INHBB, GLP2R, DEFB1, SERPIND1, STC1, ADRB2, FGF20, LEPR, TNFRSF12A, GCG, SCG2, CXCL17, PRKCG, CMKLR1, HMOX1, COLEC12, S100P, LIF, ITGAL, JAG2, ANGPT1, AMH, CCL20, TLR7, PDIA2, UCN2, GNAI1, SEMA3F, LTB4R2, CD320, RLN2, DES, FGFR1, CD40LG, IL23A, CXCL13, ACVR2B, LOC102724971, LTBP4

Column: JCMM-24-8491-s003.xlsx-Supplementary_Table_1-Supplementary_Table_1_The_information_of_IRGs_from_ImmPort_database
Caption: TCGA database (https://portal.gdc.cancer.gov/) 32 as 15 August 2019. A total of 2,498 IRGs (Table **S1**)  Table S1  Click here for additional data file
Genes (1361): AMH, SCGB3A1, A2M, S100A2, HLA-DRB4, FLT4, FSHR, ADA2, SEMA4D, VCAM1, CXCL13, TAPBP, IL16, HSPA1B, NOX1, CREB1, PPP3CB, NRAS, AREG, IL17D, HDGF, TNFRSF18, DEFB110, TINAGL1, CGB8, BDNF, OPRL1, IL27, VEGFD, CCL3, PTK2, TK2, SEMA6C, BMP4, BECN1, JAG2, CCR4, IL10, PDGFD, IL1RN, IL10RA, TLR4, LCN6, IFNAR2, MR1, THPO, TNFSF4, CALCA, CXCR6, INHBA, FGFR2, IKBKB, TNFRSF13B, IFNE, PSMC3, RASGRP1, CXCL16, TNFRSF8, PTPRC, CD1A, IFNL2, FGF2, S100A8, NTS, NFAT5, PTH, IL1A, BMP15, ERAP2, KCNH2, RBP1, PTH2R, PROCR, GPR17, ANGPTL5, IFNA4, DEFB4B, IL18RAP, HCK, DEFB136, MMP9, GNLY, IL9, CDC42, FGF5, OSM, FOS, IKBKE, ESR1, GZMB, DDX17, GNRHR, PPARD, MCHR2, CGB1, S100G, RBP7, MALT1, BST2, BTK, FCGR3B, CDK4, LEP, CD247, TNFSF15, FABP3, DEFB127, FLT3LG, CALR, PLXNA3, IL23A, NMBR, SEMA3A, CYSLTR2, TGFBR2, CELA1, EDN1, TSLP, OSMR, ALB, IL3RA, STAT1, PGLYRP1, CRIPTO3, NR2C1, RAC1, MPO, CD1E, NGF, OXT, CMTM2, CCL28, TFR2, GPHB5, SBDS, CD4, IL13, B2M, LEPR, HLA-E, UBXN1, PAK3, IL36A, NFYA, CXCL1, S100A1, SPAG11B, SLC22A17, SHC2, DUOX1, MASP2, ACKR3, ARAF, GIP, CIITA, FGF11, PTGER3, TAFA5, PGLYRP3, SSTR5, CD81, ACTA1, FGF4, CCL4, CCL25, PDK1, CXCL3, KLKB1, ELAVL1, EDN3, TIE1, KIR3DL1, LEFTY2, IGF1, BMP10, SOD1, PRL, LGMN, MAPT, CRP, CRHR2, ACVR1B, SDC1, CX3CR1, SDC4, RXFP3, NFKBIZ, LCN10, PML, DEFB103A, ACVR1C, CDNF, C3AR1, PSMC6, CD40LG, CXCR5, CCL8, PIK3CD, FGA, APOBEC3H, PPP3R1, IFNA16, RABEP1, CCL2, KNG1, IL25, RABEP2, FCGR2B, ACKR1, UCN, HLA-DRB1, ITK, SLIT2, IL22RA2, AIMP1, PTPN6, TRIM22, IL17RE, PPP3CA, IL5RA, GDNF, PPP3CC, HLA-DQA1, CD28, FGF8, JUND, PRLH, IL5, DEFB124, ROBO2, CD40, TSHR, TNFSF18, LEAP2, CRABP2, IKBKG, PRLHR, IL20RA, IGH, VAV1, NPR3, MIA, NCK2, KL, GLP2R, RLN2, CRLF3, PDIA2, PRKCQ, DHX58, DEFB131A, FGF23, ULBP2, SEMA3C, ORM2, ZC3HAV1, FAM3B, TNFRSF14, NPPC, APOBEC3F, CTSS, IFNAR1, SCG2, IL3, IFNA8, FGFR4, BPIFB4, LTB4R, S100A13, SAA1, R3HDML, CD3D, HSP90AB1, PSME3, GPI, NUDT6, EPOR, PTGDR, TG, GNRH2, IL4R, SP1, TNFRSF10A, PSMC1, HDAC1, SEMA7A, EDNRB, ITGAL, CSF2, PRKCG, IL24, PDCD1, CD1C, F2R, INS, TNFRSF11B, PLXNB3, NR1H4, FAM3C, IFNA5, TRPC4AP, PGLYRP4, CCL11, EGF, PROC, RAET1G, ANGPTL6, IL36RN, IRF3, SCTR, MDK, ANGPT4, TSHB, OAS1, SAA2, CMTM8, TNFAIP3, VGF, HRAS, PDYN, CD19, FASLG, HSPA6, NR2E1, APLNR, MC4R, CGB5, LCK, TYK2, CXCL17, PLTP, MASP1, HLA-DRA, NRG3, TANK, VIPR2, CD22, HLA-B, DEFA6, GDF15, CTSG, CARD11, LIFR, SH2D1A, PTN, NR5A2, ADRM1, VEGFA, IFNGR1, IFNA2, CXCR2, C5AR1, COLEC12, RNASE7, PLAUR, HRG, SEMA3F, PSMC4, TACR1, UBR1, SEMA3E, SDC3, IL6ST, MMP12, TNFRSF11A, HLA-DOB, RETN, IL6R, MICA, RSAD2, ESM1, NDP, SOCS3, CLDN4, PRLR, DEFA3, NENF, GDF9, FSHB, LCN12, NR0B1, IGF1R, CCL15, TGFB3, CST4, STC2, BMPR1A, TMPRSS6, CCL1, TNFRSF10D, IL23R, NCK1, FABP4, LTBP3, STING1, APOBEC3G, TCHHL1, KLRD1, STAT3, IL10RB, PLXNC1, CCR7, WFDC2, CCL26, LOC102724971, CSF3R, PSMD2, NR2C2, XCL2, GREM2, DEFB114, PRKCA, CCL22, TAFA3, LOC105379528, IL17C, PLAU, CD72, AGRP, IL2RB, FCER1G, TNFSF11, TCF7L2, DEFB105A, CTF1, CGB7, CRIM1, BLNK, CLEC11A, POMC, BMP7, FGF1, TNC, CRHR1, THRA, RNASEL, NR4A1, GCG, PCSK2, RNASE2, HNF4A, NOS1, ANGPTL2, IFNB1, FPR2, PLXND1, TAC1, IL9R, NR3C1, CCN1, APOH, JAG1, GBP2, JAK1, FGF6, NR5A1, PLXNA2, NCR3, NOX4, BMPR2, AVPR2, RARA, CSF1R, LRP1, IL21R, SLURP1, NOX5, SEMA4F, LHCGR, INHBB, ANGPTL4, CXCL8, ADIPOR2, IL7, BID, RARG, BPIFA3, SLC11A1, LBP, FABP12, OGFR, PTGDR2, SOS1, NR1H2, RXFP1, CSK, NEO1, ECPAS, SERPINA3, GUCA2A, TLR3, KLRC3, IFNL1, CSF2RB, CSPG5, CETP, CD320, CD86, IGF2R, ARTN, NR6A1, NR4A3, S100A14, UTS2, IL17F, IL7R, RAET1L, CRH, LMBR1, FGF18, RAC2, PPBP, TOR2A, PGRMC2, FGF9, TRAF3, ADIPOR1, CNTF, CXCL6, SEMA5A, TNFRSF10C, ACVRL1, CX3CL1, CXCL11, KLRK1, FABP5, SKIC2, XCR1, LCN1, DEFB112, S100Z, NR2F1, CMTM5, ECD, CD244, PAEP, TNFSF9, CCL21, VTN, CCL5, SEMA4C, CSHL1, RARB, FGF13, PAK4, IL38, AGT, S100A16, AZU1, IAPP, ISG15, TGFBR1, FGF7, ARRB1, IL18R1, IFNA1, AZGP1, PSME2, CRLF1, S100A7, S100A11, IL22RA1, TNFSF13, PSMD5, PRKCB, PNOC, C5, NRP2, MIF, IL27RA, LIF, TLR2, SORT1, HBEGF, CCR1, PSMD10, CCL3L3, TRIM27, RELB, BRD8, PSMC2, TXK, CORT, HTR3E, CCL14, PRDX2, PSMD4, LCNL1, HLA-C, PPP3R2, WNT5A, DCK, BMP8B, ELN, HTR3A, TFRC, DEFB123, TMSB4Y, ERAP1, INS-IGF2, AMHR2, PTGS2, DES, C5AR2, NR1D2, KIR2DS4, GDF1, CXCL14, PLXNA4, OSTN, TNFSF12, ACVR2A, ISG20L2, CXCL9, RAET1E, EGFR, CD70, MAP3K8, IL20RB, NEDD4, RBP2, FGF16, LALBA, HLA-G, S100A12, INSL6, IFNW1, TGFA, KIR2DL5A, SRC, PPARA, FGF17, DEFB129, ADM2, CD79B, HSPA1L, PMP2, SSTR1, IDO1, FYN, MANF, CD48, TNFSF14, UMODL1, GHRH, INHBC, NFKBIA, PSMD3, TAFA4, CBLC, LTBP4, GALP, DAXX, AMBN, PMCH, THBS1, SEMA6B, IL13RA1, PRF1, NDRG1, PRDX1, GDF2, IL37, NR2E3, IFNA14, RFXANK, IL33, LCN8, DEFB116, IL20, TNFRSF1A, NR2F6, SOCS1, IFNG, CACYBP, APOBEC3A, OGN, LTF, PAK5, HTN1, TKFC, MPL, PSMD14, ISG20, INSL4, S100B, AKT1, TRHR, PPIA, IL1R1, CCL13, CDH1, AGER, LAT, NAMPT, EDN2, ITGAV, PGLYRP2, LGR6, CD1B, S100A6, IL12RB2, RXRB, FCGRT, LCN15, CSF3, FGF21, SEMA4G, NRG4, SPP1, PDGFA, IRF9, NLRX1, FGF22, TPM2, ARG2, TGFB2, PSMD8, LGR4, BPIFB1, BCL3, ESRRB, NTF4, GH2, ELANE, VDR, TNFRSF12A, CXCL5, IL22, VAV2, INSR, KIR2DL3, AGTR1, INSL3, S100A3, HSP90AA1, VIM, STAB2, EIF2AK2, IL12RB1, ROBO1, RBP5, CR2, FABP2, ANXA6, IFNA7, FGF19, AKT3, MX1, CD8B, BPI, IL36R, BMP2, CCR8, PLXNB2, CMKLR1, HLA-DQB1, INHBE, CCK, CD1D, REG3G, PAK2, SFTPA2, MET, IL17RD, MTNR1A, PTGDS, NPY, BIRC5, AP3B1, HMGB1, TNFRSF9, VIP, S1PR2, HTR3C, PTGER2, GPR33, IL15RA, CYBB, CHUK, C3, PSMB8, CD209, CHIT1, MX2, AGTR2, LCP2, OASL, ZC3HAV1L, SHC1, ULBP1, DEFB107B, TNFRSF10B, CANX, RFX5, PIK3CA, PIK3R1, CXCL2, FGFR3, DEFB121, NFKB1, CSF1, S100A10, HDGFL3, LPA, S100A5, PIK3R2, DEFB105B, IL18, IL19, AVP, F2RL1, TNF, PROK1, CCRL2, IRF5, AVPR1A, PTK2B, DEFB103B, ANGPTL7, CCR5, IFNK, CAMP, QRFP, NOD1, ENG, PPARG, BPIFB6, LMBR1L, RHOA, RLN1, KIR3DL2, FLT3, LYZ, LILRB3, CD8A, BPIFB2, LTB, GHSR, PTH1R, UCN2, MC1R, CRABP1, PCSK1, HLA-DPA1, IL17RC, DEFA5, TMSB10, HLA-DQA2, ITGB2, ESRRG, DEFB113, ANGPTL3, WFIKKN1, TNFRSF19, CSRP1, DLL4, IGL, CCL4L1, PLAAT4, IL31RA, SEMA4B, IL17A, IL31, DUOX2, TLR1, LECT2, NGFR, PLXNA1, PPY, BPIFA1, CER1, PDF, FGF3, GMFB, IL1R2, TMSB4X, GPHA2, HMOX1, TNFRSF25, IFNA10, CCL17, HLA-DOA, NR4A2, CD79A, HLA-DRB5, PIK3R5, CALCR, ZYX, PENK, PROK2, DEFB132, PPP4C, LANCL1, SEMA6D, APLN, NFKBIE, CMTM3, KITLG, NFATC1, ADCYAP1R1, CCL16, OXTR, UCN3, PSPN, IL2RA, IFI30, PLA2G2A, GALR2, BRAF, S100A7A, LYN, CCL7, MCHR1, CNTFR, SSTR2, DMBT1, SCT, SLC29A3, GSK3B, CGA, GNRH1, RORB, RORC, NCR1, HTR3D, FABP9, SEMA3G, IL12B, IFNL3, FGR, PDIA3, IL32, IGF2, CD3G, PLSCR1, HFE, DEFB118, TXLNA, EDNRA, PIK3CG, CLCF1, SLC40A1, JUN, MAP3K14, NR1D1, ICAM1, MLNR, CBL, IL13RA2, FABP6, AHNAK, FGFRL1, SPAG11A, LCN9, GKN1, FABP7, BPHL, FGFR1, CMTM4, IFNLR1, CBLB, MC3R, ANOS1, NTF3, ADM, DEFB106A, PSMD6, OBP2A, DEFB108B, AKT2, IFNA17, IL1RAP, TAPBPL, CXCR4, NR3C2, GRN, ADIPOQ, VEGFC, LHB, REG1A, SLIT1, MLN, IL15, TRIM5, BMP8A, CCL19, DEFA1, PLCG2, UNC93B1, INPP5D, IL4, MAP2K2, NR0B2, SEMA6A, SST, S1PR1, BPIFB3, PTHLH, NFYC, RFXAP, HLA-DMA, CXCL10, IL17B, PTGFR, GALR3, TAFA2, KRAS, GDF5, SLPI, CD3E, RBP4, CTLA4, CD14, CSH2, GMFG, PF4V1, IL1B, TNFSF10, ESR2, APOBEC3C, IL26, BPIFA2, RXRG, JAK2, ORM1, LTBP1, PGC, OBP2B, TNFRSF13C, VEGFB, AEN, ROBO3, AVPR1B, TAP1, DCD, GHRL, IL2, PSMC5, DEFB106B, KDR, LEFTY1, NCOR2, DEFB134, MAVS, SEMA3B, IFITM1, CALCRL, INSL5, ANGPT1, TMSB15A, NCR2, HTN3, CCL3L1, IRF7, IFNA13, PGR, DEFB107A, SEMG1, LGR5, THRB, HNF4G, ZAP70, NFYB, DKK1, BMP6, GREM1, CCL20, FGF10, ULBP3, PGF, CCL23, PDGFRL, IL21, AMELX, NR1H3, IL36B, ILK, GH1, KLRC2, LCN2, NFKBIB, ICAM2, GHRHR, DEFA4, RELA, PLCG1, IL17RB, BMP1, IRF1, CYLD, TAFA1, MAPK3, MSR1, MAPK8, DEFB128, GRB2, HSPA4, VIPR1, HSPA8, NPR1, C8G, KLRC1, PIK3CB, GIPR, CCL24, KLRC4, GRP, PI3, SEMA5B, KIR2DL1, IL2RG, RNASE3, IGK, SEMA4A, MBL2, GRAP2, TUBB3, S100P, MYDGF, CCL18, GCGR, IL11RA, HGF, TEC, AR, SEMG2, SECTM1, HTR1A, GLP1R, FCN2, MTNR1B, TYROBP, IFNA6, NR1I3, IREB2, SLC10A2, TGFB1, GRK2, GPER1, IL34, IL36G, FURIN, NODAL, OPRK1, PDGFRA, CAT, RLN3, NFATC4, ACTG1, PSMD11, LTB4R2, HJV, GNAI1, CCN2, NR2F2, EPO, ACVR2B, TPT1, APOD, SFTPA1, NPPA, PSME1, CHP2, PSMD1, NOS2, BACH2, IL11, CCR6, SH2D1B, OPRD1, HLA-DRB3, LTA, NMB, MUC4, KIR2DS1, PSMD13, CCR10, FAM3D, STC1, PTX3, LTBP2, PDGFC, NR1I2, CMTM6, BMP3, HSPA5, FAS, CALCB, ADRB2, TRH, BTC, PDGFB, TNFSF13B, OPRM1, CSF2RA, NFATC3, IL17RA, CTSL, CXCL12, CCL4L2, ADRB1, MUC5AC, CMTM1, APOM, TNFRSF4, GAST, GFAP, PSMD7, DEFB130A, CMTM7, PYY, SDC2, DEFB115, HTR3B, HLA-A, CGB2, MSTN, DEFB126, LACRT, ADAR, PAK1, CXCR3, IL6, FGF14, DEFB119, HLA-DMB, FIGNL2, SOS2, DEFB1, MAP2K1, KIR2DS5, HSPA1A, PDGFRB, NRG1, DEFB104A, DEFB104B, GPR32, CD74, EPPIN, PLXNB1, RXRA, SHC4, BMP5, CCR3, KIR2DL4, GAL, CHGA, DEFB125, AQP9, CKLF, HLA-F, TGFBR3, SEMA3D, TNFSF8, CRIPTO, LRSAM1, HSPA2, NRTN, PF4, GDF11, CTSE, LIMS1, NRG2, BMPR1B, TAP2, UTS2B, FGF12, RAF1, MAPK14, RASGRP3, LTBR, INHA, PIK3R3, SERPIND1, ANGPTL1, RAC3, FLT1, IFNA21, CCR9, VAV3, OSGIN1, PAK6, HLA-DPB1, HCST, NPFF, TNFRSF21, PTH2, SH3BP2, CSH1, CHGB, COLEC10, TLR7, TLR8, CTSB, IL33R, RIGI, MICB, TEK, EBI3, OLR1, PTGER4, XCL1, KIR2DL2, IFIH1, FCGR3A, RETNLB, SFTPD, HAMP, S100A9, TBK1, MC2R, EPGN, ACO1, TNFRSF6B, CYSLTR1, SYTL1, PI15, CASP3, KIR3DL3, BPIFC, IFNGR2, ABCC4, SPINK5, PTPN11, GDF7, GHR, PRTN3, EREG, TYMP, FPR1, RXFP2, NOX3, NRP1, SHC3, CLEC4M, CCL27, TNFRSF17, IL12A, EED, GDF6, TNFRSF1B, BCL10, FGF20, GDF3, PTGER1, MAPK1, CMA1, MARCO, GDF10, NFATC2, RORA, SYK, ESRRA, PTAFR, CRLF2, NOD2, ICOS, KIR2DS3, NPPB, TMSB15B
